Paper: PMC10862824
Gene lists read by software from the paper's tables and supplementary files (Rummagene). Names were converted to human gene symbols, whatever the organism studied; row order is not kept.

Column: media-4.csv--Overlapping_Genes
Genes (124): ACTL9, ADARB2, ADCY3, ADPRHL1, AGBL4, ANGPTL4, ANKRD34A, ASCL2, B3GALT4, B4GALNT1, BMP4, BRD2, BRICD5, C1QL2, CACNA1C, CBLN4, CDC25B, CDH23, CERS1, CFAP144, COL23A1, COL26A1, COL9A3, COXFA4L2, CRTAC1, CXCL12, CYBA, CYP24A1, DBX1, DEGS2, DHDDS, DHH, DLX5, DMRTA2, DNAH6, EFEMP1, EHBP1L1, EN1, FADD, FAM111A, FAM163A, FBLN2, FGFRL1, FKBPL, FOXF2, FRZB, GABBR1, GABRA1, GABRG2, GALNT14, GATA5, GDF2, GFI1, GRIK1, H4C8, HDAC8, HELT, HOXA7, HPCAL1, HPS4, HS3ST6, HTR1E, IGF1R, IQSEC1, KALRN, KCNE4, KCNIP2, KCNJ12, KCNK6, LCLAT1, LRATD1, LRRC32, LSP1, LTB, LTBR, LTF, MATN3, MID1, MOV10L1, MSH4, NFATC4, NKAIN4, NOTCH4, PARVA, PCDHB4, PEX10, PGPEP1, PHACTR3, PLEC, PPL, PROCA1, PTGFR, RAB38, RAX, RBM24, RING1, RIPPLY2, RYR1, SFRP2, SFRP5, SLC16A9, SLC35F4, SLC6A11, SNX19, SORCS3, SOX3, TAFA4, TAL1, TBXT, TCF24, TET2, THADA, THBS2, THEMIS2, TLX2, TMEM232, TNXB, TSPAN11, VENTX, WHRN, WSCD2, YIPF4, ZNF329, ZNF835

Column: media-6.xlsx-DEG-Ensembl_ID
Genes (169): ABCD1, ABCD2, ABLIM3, ACE2, ADAMTSL4, ADRB2, AFF2, AGMO, ALKAL1, ALPL, ANGPT1, ARSJ, BARX1, BASP1, BEX5, BMP2, BSPRY, C16orf86, C2orf15, C5, CA2, CA8, CAMK2B, CATSPERZ, CAV3, CBLN2, CD40, CDH12, CDH18, CDYL2, CFAP300, CFAP47, CLMP, COL11A1, COL14A1, COL21A1, COL23A1, CR1L, CSAG1, CXCL12, CYBA, CYP4A22, CYP7B1, DMRTA1, DOK5, DPPA2, DPYD, DSEL, DTX3, DTX4, EIF4EBP3, ELAVL4, ENO2, ENPEP, ENPP2, ESRRB, FAM133A, FBXL7, FGF9, FLRT2, FOLH1, FZD10, GABRB1, GABRB3, GABRE, GABRG1, GALNT14, GAS2, GLIS1, GPR50, GRIA4, GSAP, HCN1, ICAM4, IGFBPL1, IL13RA2, INA, ISM1, ITM2A, KCNB2, KCNH5, KCNK15, KCTD8, KHDRBS2, KIAA0319, KLHL4, KRT8, LAMA2, LCP1, LINGO2, LRRC26, LSR, LUZP2, LYPD1, MAGEA12, MAGEH1, MATK, MC2R, MESP2, MID1, MPZL2, MS4A15, NAAA, NCAM2, NKAIN2, NMNAT2, NR2E1, NRK, NRXN1, OAS3, PCDH11X, PCDHGB4, PCK2, PDGFD, PGCKA1, PGR, PLP2, PLPP7, POU2AF1, POU6F2, PROK2, PRRX2, PTGER3, RBM24, RBMS3, RBP7, RFX6, RGS7BP, RIOX1, RNF175, RPH3AL, RPL22L1, RPRM, RUNX3, SARDH, SCG5, SCN2A, SDSL, SFRP1, SFRP2, SGCZ, SLC16A14, SLC16A2, SLC22A31, SLC2A10, SLC5A12, SLC6A4, SLITRK4, SMC1B, SYCE2, TMBIM1, TMEM35A, TRIM58, TYRP1, VAMP8, WDR72, ZFR2, ZNF257, ZNF385D, ZNF492, ZNF595, ZNF66, ZNF681, ZNF737, ZNF813, ZNF83, ZNF85, ZNF91, ZP3

Column: media-7.csv--GeneID
Genes (62): ABCD1, AFF2, ALKAL1, ANGPT1, ARSJ, BMP2, CA2, CA8, CATSPERZ, CAV3, CFAP47, CLMP, COL21A1, CR1L, CSAG1, CXCL12, CYP7B1, DOK5, DPYD, DSEL, DTX3, EIF4EBP3, ENO2, FBXL7, FLRT2, GABRB1, GALNT14, GLIS1, GRIA4, IGFBPL1, INA, KCNB2, KCNK15, KCTD8, KRT8, LINGO2, LSR, LYPD1, MAGEH1, MID1, NCAM2, NMNAT2, PDGFD, PGCKA1, POU6F2, PTGER3, RBM24, RBP7, RFX6, RIOX1, RPL22L1, RPRM, SCG5, SFRP2, SLC16A2, SLC6A4, TMBIM1, TMEM35A, ZNF257, ZNF66, ZNF737, ZNF91

Column: media-7.csv--Symbol
Genes (61): ABCD1, AFF2, ALKAL1, ANGPT1, ARSJ, BMP2, CA2, CA8, CATSPERZ, CAV3, CFAP47, CLMP, COL21A1, CR1L, CSAG1, CXCL12, CYP7B1, DOK5, DPYD, DSEL, DTX3, EIF4EBP3, ENO2, FBXL7, FLRT2, GABRB1, GALNT14, GLIS1, GRIA4, IGFBPL1, INA, KCNB2, KCNK15, KCTD8, KRT8, LINGO2, LSR, LYPD1, MAGEH1, MID1, NCAM2, NMNAT2, PDGFD, PGCKA1, POU6F2, PTGER3, RBM24, RBP7, RFX6, RPL22L1, RPRM, SCG5, SFRP2, SLC16A2, SLC6A4, TMBIM1, TMEM35A, ZNF257, ZNF66, ZNF737, ZNF91

Column: media-17.csv--Symbol
Genes (5): ABCD1, ABCD2, PCK2, SARDH, SDSL

Column: media-18.xlsx-ewas_catalog-Gene
Genes (452): A4GALT, ABAT, ABCF3, ACOXL, ACSM4, ACSS2, ACTR8, ADAM11, ADAMTS5, ADAMTSL4, ADARB2, ADCY1, ADCY9, ADGRD1, ADGRE1, ADGRV1, ADRA1A, ADRA1B, AFF1, AFF3, AFG2A, AGAP1, AGAP3, AGR2, AGRN, AHNAK, AJAP1, ALG5, ALOX12B, AMDHD1, ANGPT1, ANKRD34A, ANXA4, ARFIP1, ARHGAP10, ARHGEF7, ARPP21, ASB4, ATCAY, ATF3, ATXN7, B4GALT6, BDH2, BDNF, BHLHE22, BMPR1B, BNIP3, BSX, BTBD9, C10orf90, C11orf87, C19orf38, C2CD2, C9orf40, CA10, CACNA1C, CADM2, CADPS2, CALCB, CAPZB, CARD18, CASP8, CAVIN2, CBR4, CCDC13, CCDC15, CCDC33, CCDC8, CD8A, CDH19, CDH22, CDH8, CDK18, CDK6, CELF4, CEP170B, CEP44, CFAP144, CHD5, CHST6, CHSY3, CLDN3, CLEC12B, CLIP1, CMTM7, CNGA3, CNTN4, COL14A1, COL21A1, COL26A1, CORO2A, COX7B2, CPEB1, CPED1, CPLX2, CPSF2, CRADD, CSF2, CSMD1, CSMD2, CSMD3, CST7, CTSC, CUBN, CUL1, CUL3, CXCL12, CYBA, CYP24A1, CYP4X1, CYSLTR2, CZIB, DAZL, DCAF15, DCC, DCLRE1A, DDAH1, DENND1A, DHDDS, DIP2C, DLG2, DLX5, DMTN, DNAH2, DNAJC1, DNM1, DPP6, DPYS, DSCAML1, DTNA, DTWD2, DYM, DYSF, EEPD1, EHBP1L1, ELAVL4, EML1, ENPEP, ENTPD7, EPHA10, EPHA4, ERG, ETS1, FAABTP, FADD, FAM110A, FAM135A, FAM180B, FAM53B, FAM81B, FARP1, FASLG, FAT4, FBLN2, FBN1, FBXL7, FBXO32, FEV, FGD3, FGF1, FGFBP1, FGFR1, FGFRL1, FMN1, FOXA3, FZD1, FZD8, GABRA1, GABRR2, GALNT17, GATA2, GCOM1, GFI1, GFPT2, GH2, GLT1D1, GLTPD2, GPAM, GPC5, GPC6, GPHN, GPR158, GPR37, GRID2IP, HAND1, HAUS6, HELT, HERC5, HEYL, HOXA6, HTR1B, HTR1E, ICOSLG, IFITM5, IGDCC3, IGF1R, IGF2R, IGHMBP2, IGSF11, IL21R, IL4I1, IL7, IMMP2L, IQGAP2, IRX5, ITGA2, ITPK1, KCNA6, KCNH8, KCNIP2, KCNJ12, KCNJ14, KCNJ16, KCNK2, KCNMA1, KHDC3L, KIAA0319L, KIAA1217, KIF5C, KIRREL3, KLF11, KMO, KREMEN1, LCLAT1, LCT, LDB2, LIFR, LIG1, LMO3, LPIN2, LRATD1, LRGUK, LRIT2, LRP1B, LRP2, LRRC4C, LTBP2, LTF, LUZP2, LYNX1, MANBAL, MAP1LC3C, MAP2, MAP2K4, MAPK1, MAS1L, MB, MBNL1, MCAT, MDGA2, MESP1, MFAP5, MGAT5, MICU2, MICU3, MRC2, MSH4, MTA1, MTCL3, MTMR12, MTNR1B, MTOR, MUC21, MYH1, MYO1C, N4BP2L1, NALCN, NBEA, NCAM1, NCOR2, NDNF, NDUFB6, NECAB2, NEGR1, NETO2, NEURL3, NFIA, NFIB, NLRC5, NLRP2, NMB, NNMT, NPAP1, NPAS4, NPHS1, NR1D1, NR5A1, NRN1L, NSFL1C, NTM, NXPH1, OAS2, OBSL1, ONECUT1, OPCML, OR10V1, OR1I1, OR51Q1, OVOL2, OXCT1, PAPSS2, PAX7, PAXX, PCDH7, PCDHB6, PCSK1, PDE1B, PDE4B, PDE6G, PEAK1, PEBP4, PGLYRP2, PHACTR1, PHOX2B, PIK3CD, PITPNM1, PLB1, PLEKHA7, PLEKHG3, PMS1, POFUT4, POLR3K, POSTN, POU3F1, PRB2, PRDM6, PRICKLE4, PRKCQ, PRKN, PRSS37, PSG11, PTCH2, PTCHD4, PTGFR, PTN, PTPRN2, PTPRO, PTPRT, R3HCC1L, RAB11FIP4, RAB32, RAPGEF5, RASGEF1A, RBFOX3, RCSD1, RGMB, RIC3, RINL, RIPOR2, RIPPLY2, RNFT2, RPP25, RPS23, RTKN, RUNX1T1, RYR1, SCFD2, SCUBE3, SDC1, SDK1, SEC63, SEMA4D, SERPINB13, SERPINB6, SH3PXD2B, SHANK2, SIK3, SIX2, SLC16A9, SLC18A1, SLC1A2, SLC26A5, SLC35D3, SLC35F4, SLC38A1, SLC3A1, SLC5A1, SLC6A11, SLC8A1, SLC9A3, SLCO6A1, SLIT1, SLMAP, SMAD5, SMCP, SNX19, SORCS3, SOX21, SP3, SPACA3, SPNS1, SPOCK1, SPOPL, SPTBN1, SPTBN4, SRGAP3, SSBP4, SST, ST8SIA4, STAMBP, SUGCT, SUSD5, SYBU, SYNPO, SYT13, TASOR, TBC1D32, TCF4, TCHHL1, TENM2, TEX14, TFCP2, TGFB1I1, TLCD4, TM9SF1, TMEM108, TMEM163, TMEM177, TNFRSF8, TNR, TNS3, TNXB, TOX, TPBG, TPO, TRAPPC9, TRIM46, TRPC6, TTBK1, UNC13C, USP31, USP47, USP6NL, UTP25, VGLL3, VSTM2A, VTI1B, VWF, WHRN, WNT2, WWTR1, XCL1, XKR4, YARS2, YIPF4, ZBTB20, ZNF233, ZNF385D, ZNF431, ZNF506, ZNF516, ZNF589
